Paper: PMC7438718
Source: Rummagene, which extracts columns of genes from supplementary tables. Genes are given as human symbols even where the study used another organism, and not in the table's order.

Column: Table_4.xlsx-Sheet1-Unnamed_5
Caption: the downregulated genes were 25, 317, and 352, respectively (Figure 2A, Additional file 4: **Table S4**)  Click here for additional data file
Genes (159): GUCA1A, USP18, IFI44, GOLGA7B, RND1, ASPHD2, MXD1, DUSP10, CCL5, ESM1, CCR7, ABCG1, ZEB1, SMTNL2, TGM1, PIK3CD, GBP2, ADAM33, ISG20, PARP12, RASSF2, APC2, CDK19, TMEM158, LMO2, VCAM1, RNF19B, TMEM106A, CSF2, ERAP2, CPS1, CHI3L1, GLRB, DCHS1, IFIH1, DHDH, TRPM6, IRF9, CXCL8, GALNT15, OAS2, PARP14, IFI44L, PYY, PLAUR, UCN3, MARCKSL1, LRRC36, PGLYRP2, PHYHD1, SEMA6A, KLHL17, SERPINB13, EGR3, LGALS3BP, HCLS1, TAP1, IFNAR2, TLN2, PIK3R5, IRF7, FAM171B, EIF2AK2, MOV10, TRIM21, DTX3L, ALOX5, HERC6, SACK1C, OAS1, SLC2A6, PLEKHA4, ZNF197, SLC2A12, TNFSF13B, MMP13, GJB5, HES4, EFCAB5, SERPINE1, PML, C3, CXCL11, BST2, UBD, FMNL1, C1R, HERC5, FGF18, CLEC2D, EPSTI1, IFITM1, IRF1, PTGDR2, OLR1, VIL1, CDHR4, ADAR, PLAU, PRDM1, MX2, SOCS1, IL2RG, SLC13A1, TMEM140, HCAR2, IRAK2, DHX58, TNS1, ETV7, TRANK1, IL19, SAMD14, TDRD7, ARHGEF40, IFIT3, PLSCR4, ISG15, MX1, BACH2, NEURL3, KDR, RTP4, CCL20, ZC3HAV1, REC8, DDX60, KIAA0040, AGXT, BATF2, REEP1, NAT8, TNFSF10, WDR97, P2RX7, DLL4, IFIT2, GBP1, CXCL10, TNFAIP3, RIGI, LRRC2, OASL, IFIT1, ZBP1, SERPINF1, VASH2, B3GNT7, CCL4, SEMA7A, NOS2, ACOD1, EFCAB8, TRIM16, RSAD2, PDE9A, LYPD5, FOXS1, RRH

Column: Table_6.xlsx-Sheet1-Unnamed_5
Caption: S4; Figure 2B, Additional file 5: Table S5; and Figure 2C, Additional file 6: **Table S6**  Click here for additional data file
Genes (730): CSDC2, IFFO2, C1R, DSG3, CLEC2D, GPR161, GPR4, EPB41L4B, GDPD5, JCHAIN, DLGAP3, ETV3, ARL4C, RRM2, FMNL3, TM4SF19, MEX3B, HOXD13, SUCNR1, HTR1B, IGSF23, CCDC146, CASP3, ADA2, ZBTB46, IGFBP6, CLIC5, PCNX1, SP6, FIBIN, CCL22, HCAR1, LIF, NEURL3, SCN3B, BCOR, SERPINB11, MACF1, PRDM8, IRF1, VSIG1, TMEM243, HCAR2, PDE4B, TNFSF14, SEMA7A, ARID5A, ETNK2, NES, GRAMD2A, VTCN1, NEDD9, ANKRD63, COL24A1, KCNMB3, NFKBIE, S1PR5, AKNAD1, PRIMPOL, COL5A3, GMIP, REL, IL19, TGM2, ALCAM, FJX1, ARHGEF25, PGLYRP2, RASSF5, SLFN11, STEAP3, FCAMR, PTAFR, SERPINB9, C1S, SLC38A3, ITGA7, SLA, PLAU, MYOM1, CD44, FGFR2, GOLT1A, PRR15L, PROC, PHOSPHO1, ICOSLG, STAP2, NDRG1, PRAME, PALM2AKAP2, ELANE, KCNJ16, CLCNKA, MORN5, DDIT4L, SLC25A47, STAT5A, TRAF1, JCAD, LRRFIP2, DLL1, FAM131B, WIF1, COL11A2, COL12A1, ARHGAP30, SLC6A12, AZIN2, KPNA7, CTSL, DCP1B, SBSN, STK17B, KIF12, ID2, ARAP3, CXCL2, C4BPA, CD40, N4BP3, TAMALIN, CORIN, ETV3L, ZC2HC1C, KLRB1, VASH2, WDR72, SLC25A29, PTGS2, SLCO4A1, SEMA6D, FAM187B, S100A12, WNT5B, ACVR1B, IL12B, MACC1, COL28A1, F3, SLC1A2, SYTL4, ESPN, FAS, IFITM5, HCN4, VGLL3, IL21R, SEMA4D, SDS, FAM177A1, CCL4, COL27A1, HEY1, CXCL8, GPX3, IL12A, TNFRSF11A, SLC9A1, COL16A1, RCSD1, GNG14, ZCWPW1, ARRDC3, ADAMTS9, ST3GAL1, RUMY1, KCNS1, KLF12, BTN1A1, ANKH, ACP5, DUSP2, GAB2, BHLHE40, CPA4, SIGLEC1, FOXN1, NEFH, SSMEM1, ESM1, TSPAN19, SAPCD2, HOXC6, LY6D, UBE3D, RASGEF1B, ENTPD7, PDZRN3, ITGAX, ITGB8, NFKB2, PREX1, TAAR1, ARHGAP23, PRDM1, NAV3, FSTL1, TMCC3, E2F7, ITGB6, SGK2, LRFN1, PPEF2, FADS3, MYORG, FAM149A, TTLL6, ELN, RASL10B, ANKRD33B, ADD2, DLX1, UGCG, ONECUT2, PLEKHG2, DDO, IL23A, FAM167B, AMDHD1, CA11, RGS8, OTX1, P2RY1, SEC14L5, SERPINB1, FKBP9, DLL4, ANAPC5, RAB40B, GNE, TNFAIP2, UBE2QL1, RIGI, CD48, OTP, EDN1, BBOX1, SGK1, ARHGAP10, APOH, FILIP1L, ICAM1, TRIM47, MLLT3, TAGAP, EGR2, UPP1, GNG11, RCOR2, RHCE, ACKR2, TM4SF5, TMEM74B, RASSF4, HHAT, SLC17A3, IL6, TMEM255B, CASZ1, SCG5, FRZB, TAGLN, DGAT2, ITGA5, SPNS3, TOB1, PGF, CCDC83, ABCG1, IL20, DSC1, IL1A, NOS2, SLC2A6, SFTPA1, NPR3, SYNC, TFPI2, CLMP, RFTN2, MYOZ1, MATN3, BMX, MFSD2A, TMEM255A, GDPD2, PRLR, FGD2, ATP6V0A4, IGSF3, TLR2, TNF, NR2F1, PPP1R1B, CABP7, CEACAM19, INSRR, NINJ1, ZDHHC8, ASAH2, GPR132, CLDN6, RNF152, NRCAM, IDO1, BCL2L11, IER3, DUSP1, DENND3, IRAK2, BEX3, TM6SF2, MB21D2, UBD, FKBPL, EBI3, NOCT, DMRTB1, CX3CL1, B3GNT7, COBL, BCL2L14, PEG10, TMOD2, GIMAP6, NFKBIZ, EHF, LRRC8C, PGPEP1L, TMEM151B, ASPHD2, UNC80, SERPINB13, P2RY6, DCLK1, FOXP4, MYCL, CHDH, SEL1L2, OPN4, MYBPC3, IL10RB, TESC, RASA3, CCL20, ENG, HS3ST3B1, DPPA2, SEMA6B, BMP2, PIK3R5, SERPINB2, PXYLP1, MADCAM1, ANKUB1, TBC1D2B, SCN11A, THBS1, IRX5, IYD, NUPR1, RUBCNL, AFG2B, ECE1, MT-ND3, SEMA6A, PTGIR, CAP2, CTSS, SH3GL2, TM7SF2, IL2RA, GBP1, LSP1, ADGRF1, SDC2, SMAD7, KCNK5, SP7, ACE2, FOXF1, SYCP2, RASSF2, CMPK2, CSGALNACT1, CPNE2, SAMHD1, NUGGC, MTSS2, SNN, HSPB8, RNF19B, SLC25A45, SYPL2, BTG1, SLC39A14, SERPINE1, CD274, HOXC4, IL15, CXCL9, TPPP, LEF1, GUCY2D, BIRC3, NOTCH1, RND1, PLEKHS1, ARHGAP8, CHST3, SCML4, PLEKHG4, ARL4A, FXYD3, ILDR1, CTNNBIP1, GNA15, DOCK10, ACTRT3, MUC13, ITGAV, RGS4, SLC6A13, CCL19, DAPK3, TNP2, MYL9, SOCS1, CLSTN3, IFNAR2, ADAMTSL4, CA8, MMD2, SACK1B, RNF114, ZFP36, NYAP2, IQCH, PNLIPRP3, MMP25, NCCRP1, CIITA, PDGFRL, GLCCI1, NAT8, RASGEF1C, SCG2, CCDC80, HEG1, RADIL, FOXO1, NFKBIB, SFMBT1, IFIT2, RARG, MAMDC2, TANC2, NFE2L3, ZC3H12C, GATM, IL18, PLTP, FRMPD2, CCL2, CCDC74B, RALYL, TPPP3, LRIG3, WNT5A, TYK2, CD300LB, FAM43B, ASB9, GRIN2D, SNPH, SLC51B, NFKBID, MMP13, MYZAP, ARHGAP24, HEATR9, CD59, CHI3L1, DUOXA1, PRMT6, RSAD2, CCR7, TJP3, GRB14, STAT3, ABO, PPIF, PTGS1, CSF2RB, AAMDC, KLHDC8A, FMNL1, RNF207, ZNF500, MOCS1, IBSP, CKMT1A, RHOB, IL33R, TIAM1, NHS, CD83, PLA2G4E, TAC4, CCL5, ST8SIA1, SPTB, CXCL10, TNS4, DSG1, ACTG2, SCGB1C1, SPON1, PIK3CD, MTMR4, ICAM4, CCN4, MRC2, MYPN, S100A14, MMP15, SWAP70, NOX1, APOA1, TMEM244, APOA4, AHDC1, CD74, SYTL2, CD2, TMCC2, HLF, MAP4K2, EMCN, LMO2, TNFAIP3, SLC5A3, ACER2, CXCL11, SERPINB7, HIVEP1, TNFAIP6, DNAJC12, LRATD1, CCNI2, STAT4, SLC30A8, IL27, CCDC89, CSF1, ZMYND15, EDNRB, SOD2, MMP20, KCTD19, KREMEN2, PRTN3, ABTB2, COL1A2, MAP2K6, TLR5, SLC45A3, DMRTA2, PBX4, CILP2, IGSF8, SCNN1D, B4GALNT1, ADORA2A, LIPG, ADAMTS14, CDH16, ZC3H12A, PLPPR5, GK, SVIP, TNFSF13B, IGFBP4, DSG4, ERAP2, MICALL1, DUOX2, CDHR4, GSAP, GJB5, IL34, CEP152, SH3PXD2B, DTX3, FRK, NTN4, DRD2, PIWIL2, ADAMTS4, VCAM1, EFNA2, RHCG, CLDN16, DDIT4, S100A9, DUSP5, CXCR5, PAX5, XIRP1, SPP1, HSPG2, BHLHE41, PDE6B, GBP2, MARCKSL1, SRPX2, DHTKD1, RDH10, TBC1D22B, PLAUR, TSACC, PLPP3, CSF3, BTG2, CLDN3, CD80, GIMAP1, TMEM212, SNAI1, FSCN1, CAVIN2, CAPN6, SPN, KCNH2, FRMD3, BACE2, TGFB3, UPB1, FRMD4B, TNFRSF8, NFKBIA, IL17REL, HSD11B2, DYNLT4, SCN5A, VASH1, C9, DUOXA2, AP3B2, RAB11FIP5, TMEM200A, SEMA4C, ENO2, HRK, PPP1R14A, TNIP1, ADRB2, CSF2, ACTN1, NAAA, CFAP69, PNCK, ELFN1, PIEZO2, PAK6, LRIG1, ROPN1, NGFR, ITGA3, PFKFB3, RBMS2, SSBP3, SCN10A, GABRP, DPF1, TMTC1, RMI2, SLC15A3, SCNN1G, FRMD6, PLXDC1, CXXC5, KEL, MERTK, PTPRU, OTOF, IFNB1, APOBR, SYT12, TMEM125, CRISPLD2, PTGDR, IP6K3, IL7R, CCL3L1, PRRT4, TMEM74, VSIG2, S100A8, PRRT2, IFNLR1, OASL, ACOD1, MCOLN3, TEC, STEAP1, DENND2D, DCHS2, POLQ, C1QTNF6, PLXND1, DPEP1, ARHGEF19, C3, FAM171B, KCNMB1, ANO1, STX1B, CCL27, DEPDC4, TLDC2, STARD8, GOLGA7B, BDKRB2, DACT3, NBL1, OPTC, NCK2, RBP2

Column: Table_1.docx-0-Gene
Caption: randomly selected for real-time qRT-PCR validation (primer information is listed in Additional file 1: **Table S1**)  Click here for additional data file
Genes (16): RIGI, IFIT2, MX1, NFKB1, IFIT3, OAS2, MX2, RSAD2, CXCL10, ISG15, IFIT1, GAPDH, OAS1, TNFAIP3, CXCL8, IL6

Column: Table_13.docx-0-Selected_gene
Caption: genes were in agreement with the expression of RNA-seq (Figure 6, Additional file 15: **Table S13**)  Click here for additional data file
Genes (13): IL6, ISG15, NFKB1, OAS2, RSAD2, MX1, TNFAIP3, CXCL10, IFIT3, IFIT2, OAS1, IFIT1, MX2

Column: Table_5.xlsx-Sheet1-Unnamed_5
Caption: 352, respectively (Figure 2A, Additional file 4: Table S4; Figure 2B, Additional file 5: **Table S5**)  Click here for additional data file
Genes (651): IGSF8, CCL5, ATP2A1, SUSD3, SMIM5, EPS8L1, ANK2, MSX1, TIAM2, BIRC3, DLX1, ADA2, MAP1A, TRIM40, PRAME, FOXP4, TNFSF9, PHLDA2, SLC2A6, PTPN12, IFITM1, PRKG1, IRF5, PSMF1, R3HCC1, NDRG1, HES4, CMPK2, CDSN, KLHL41, BHLHE40, SP6, PHEX, ERICH6, IGFBP2, SPON1, ACSL5, STMN3, SOX9, FAM107A, SMAGP, PIP4P2, SMARCA1, ARL4C, SNX18, STEAP3, LMCD1, SERINC2, ENO2, DHRSX, IFIT1, IFIT2, HES7, PDCD1, MUC13, SMURF1, NMI, CD83, GJB5, APOA4, TOP1MT, DIRAS3, TM4SF5, KREMEN2, VWA1, VEGFA, CCNI2, GMIP, LRRC15, FSCN1, SLC1A4, EDN1, IGSF3, IL2RA, SEC14L5, PPIF, IQSEC1, DUOX2, HAX1, SMOX, SDS, CLDN7, TRIM21, BNIPL, MATK, ACTRT3, IL11, GIMAP1, FRMPD2, DUSP1, AIRE, XKR9, PDZK1IP1, DNHD1, LY6D, DEF6, WFDC1, NMNAT3, NLRP14, QSOX1, PNLIPRP3, CEACAM19, PDE6B, TNFAIP3, CNBD2, GCNT1, RTN1, SCUBE1, TMEM150B, MOB3C, CXCL10, CLDN8, SERPINB13, CCL22, DUSP5, PTGDR, ACOD1, PSME2, IL10RB, SIGLEC14, DYSF, RASSF4, ABTB2, SLC2A12, MT-CYB, SLA2, OAS1, PAPSS2, DPEP1, SLC5A1, A4GNT, BCL2L14, MYOM1, SERPINE1, MMP15, DHX58, EPX, CXCL11, ECE1, CPA4, MX2, HSD11B1, DNAAF1, PLCB2, ABCB11, CDRT4, SLA, KCNN4, ROBO3, PLET1, HYAL4, CD3E, TNNI2, ECM1, TGFB3, PADI4, NXPH3, CCND1, KIFC3, APOH, IRF7, HCLS1, CARNS1, FRZB, ITPR1, BTN1A1, IL7, CCL4, SIGLEC1, WTIP, S100A14, ZC3H12B, CAMK2N1, SDC3, CD99, RIGI, CASTOR2, NXPE2, RASL10B, GRAMD2A, CORIN, ERAS, LIPE, HR, GNA15, EGLN3, S100A16, FJX1, LDLRAP1, ASIC3, PRAG1, MARS2, IRF1, TAP1, TNFSF13B, MXD1, SNAI1, TNF, PPP1R18, SLC13A2, CRYAB, DLGAP3, ABHD16B, UBD, HOXD13, OPN4, GDF15, RND1, PXK, PTGS2, ODAD3, GPR157, SDCBP2, ADAMTS4, CCDC141, SEMA4C, COL6A2, SBSN, SLC5A3, CLCN1, AIFM3, SP7, DAB2, CCDC80, IL27, PGF, ST3GAL5, GRB14, NUPR1, KCNIP3, COL19A1, PPP1R1A, C1QTNF6, ZNF215, TMEM150C, PLB1, SERPINB2, ENG, SSBP3, TNIP1, SEMA7A, TMEM45B, KLF13, BTG2, CFAP65, DDO, LSP1, FUNDC1, STXBP5L, ADAM8, TM4SF19, NOCT, LRP2, RNF207, PLXND1, SORCS2, PDE4B, PTGIR, ZCCHC2, UPP1, ARHGEF25, POFUT1, MYO15B, MYOM3, UCP3, MORC3, CYP26A1, IGFBP4, NES, C1S, SLC9B2, CLDN16, HOXD8, TMPRSS2, GPR4, CTNNAL1, MYO1G, CYP7A1, VGF, DBH, ADGRL1, IL23A, STARD8, GABRP, CRISPLD2, SUOX, UNC5CL, APOBR, TMEM72, TENT5A, CD86, SACK1C, C9, TCIRG1, TGFB1, B4GALNT3, P2RY6, CHST11, LGALS3BP, GBP2, SLC39A8, KRT34, TLR2, FGB, PMAIP1, KIAA0040, PPP1R3C, GADD45B, CEACAM1, RGS14, CD40, CRLF1, IZUMO1R, SNPH, USP18, IDO1, FGR, C1R, IFI6, IFIT3, RND3, MMP25, CNFN, IRAK2, SLC26A8, ARID5A, DAPK2, SH3PXD2A, DLL4, FGFR1, OVOL3, TFPI2, RASSF5, NAP1L5, DEPDC4, SELE, DUSP2, ANK1, PROCR, TLX3, TLR7, PIWIL3, ITGB6, TAAR1, NUAK2, CPED1, PRTG, DMRTB1, PLEKHA4, HERC6, OSR1, ZSCAN23, FAN1, LRRC74A, EIF2B3, STAT5A, LTC4S, CFD, GBP1, EMCN, NDUFAB1, SLC4A9, NEURL3, C3, SEMA4A, TRIM72, HSPB9, PML, LGI4, ZFHX4, ZNFX1, TCF7, PBX1, PAQR7, CD300C, TMEM106A, RAB3B, ID1, CCR7, ALPL, TMEM35A, ANKRD44, TMEM212, ACTG2, CLMP, IL6, CLMN, PSMB9, INHBE, KPNA7, NCCRP1, RUNX2, ZBTB8A, ENTPD1, TEC, CDK5R1, IFNLR1, SERPING1, RAPGEFL1, MYCL, ITGA5, FKBP7, SCRT1, RASSF2, MC1R, PARP12, DDIT4L, SLC30A3, LGALS9, NRARP, FGF12, IL1A, ACTN3, FABP5, IL12A, PLA2G3, RGCC, LRRIQ3, COL11A2, SEMA6D, ERAP2, TRIM47, INHBB, HCAR2, ONECUT1, LDLR, PPP1R1B, BMX, FOLR1, MAFF, IKZF4, TNFAIP2, UNC13D, HBEGF, TAMALIN, MMP12, VASH2, HLF, ISG15, ALPK3, UNC93B1, GIMAP6, PLAU, LRRC31, CCDC83, NFKBIA, NKD2, RRAS2, LCP2, FAS, FYB1, IL20RA, CREB3L1, SERPINB1, DRAM1, CHI3L1, WDR97, MAP1LC3C, LMNTD2, CCDC33, IGSF9, PPARG, FRMPD4, ZFP36, MGAM2, MPP2, GJB4, VCAM1, LRRC25, C2, NEIL1, TMEM255B, SYPL2, AKR1C8, EXTL2, SMPDL3A, ZPLD1, PSMB8, ZC3H12A, JUNB, PALM2AKAP2, TGM2, MARCKSL1, F3, NR1D1, DKK4, CCL2, NFIX, MTTP, PHF7, LACTB, ASB9, CSF1, ZNF33B, PLTP, P2RY2, ATOH1, MOS, PPP4R4, KCTD15, GCLC, CCER2, KLF12, ADAMTSL4, DDIT4, STAT1, MYBPC3, DTX3, ASPHD2, IFI44L, GMPR, ARHGEF19, CD70, SLC34A1, CXCL8, ARTN, PNCK, MMD2, AOC2, RHOB, NPB, VASH1, IL16, IL7R, CDHR4, MMP23B, MADCAM1, SH3KBP1, CSF2, BST2, RMI2, MUC19, CTHRC1, CDCA7, RIMS3, LTB4R, CXCL9, SOCS1, CXXC5, HPCAL4, GJB3, MGLL, CCL19, CCL3L1, CIMIP2B, SAMD11, FGF21, SCN1B, B2M, PIK3R5, PKP1, FRMD4B, SLC16A3, FMNL1, OAS2, PM20D1, TMEM39B, C4BPA, SCN11A, CX3CL1, DCT, MYPN, FAM43B, CCL20, GLCCI1, SPI1, GPRC5A, ABCB4, PLAC8, ZBP1, HMGA2, STOML1, STK32A, ERMAP, PIEZO2, S100A3, SCGB1C1, PTPN7, ANGPTL2, IFNAR2, CLEC2D, FOXN1, NSMCE4A, SP9, SFXN3, PLAUR, RSAD2, SERPINB9, DRC7, TNFAIP6, DNMT3B, ANKH, SLC15A3, NOS2, PLPP3, GRPR, OASL, OLFM3, PGLYRP2, BTC, ADCY4, ANGEL1, DDX60, TRPV3, HOXD3, SPN, SCNN1D, KCTD17, PRPH, WARS1, CHSY1, CXCL2, GNG11, SLFN11, KLF11, HOXD9, DPPA2, TNP2, IER3, EGR4, SLC46A3, GM2A, IGFBP6, IFITM3, CYP39A1, NGFR, CDH16, IFNB1, CBS, STING1, LAX1, PIANP, ICAM1, CRABP2, DCX, HPN, EPHB3, PLAT, B3GNT7, LMO2, ATP8B3, ZNF296, DDN, TM6SF2, ESM1, FOXF1, PRUNE2, GUCA1A, ICA1L, FMNL3, PDE1A
